Paper: PMC5405586
Gene lists read by software from the paper's tables and supplementary files (Rummagene). Names were converted to human gene symbols, whatever the organism studied; row order is not kept.

Column: SCI2017-2679518.nxml--Unnamed_0
Caption: these experimental conditions. The representative FACS histograms (Figure 1) and the related immunopositivity percentages (**Table 2**)  Expression levels of different molecules present on undifferentiated and differentiated ADHLSC as well as hepatocytes being cultivated in the presence or absence of inflammation cocktail. The data are presented as the mean ± SEM (standard error of the mean) percentage of each marker expressionUndifferentiatedConstitutiveEndothelial, stromal, and embryonic markersCD34CD90CD105SSEA4ReceptorsCD45CD95CD184CD200RCD210CD271CD229Human leukocyte antigensHLA-ABCHLA-DRHLA-GCostimulatory moleculesCD27CD40CD70CD80CD86CD134CD154CD252Cell adhesion moleculesCD29CD31CD44CD49eCD54CD58CD62eCD102CD106CD146CD166Immunoregulatory moleculesCD39CD73CD200CD274HO-1NK ligandsCD112CD155ULBP-3
Genes (35): CXCR4, CD274, THY1, CD40, VCAM1, PTPRC, MCAM, NECTIN2, PVR, ICAM2, CD200, CD200R1, HMOX1, FAS, PECAM1, ITGA5, LY9, CD58, CD70, ICAM1, TNFRSF4, CD40LG, NGFR, NT5E, CD86, CD80, TNFSF4, IL10RA, ALCAM, CD34, CD44, HLA-G, CD27, ITGB1, ENTPD1
